Source: Rummagene, which extracts columns of genes from supplementary tables. Genes are given as human symbols even where the study used another organism, and not in the table's order.

Genes (83): FRAS1, GCLC, ZMYM4, ABCC4, MTR, FADS1, TRAM2, ACACA, TMEM245, CARM1, STIM1, NNT, BBS9, INTU, PACS1, SCMH1, FLI1, NDUFB2, FAM53B, KEAP1, UBE2G1, NECTIN3, PPP1R12C, PAK1, UBA7, NEURL4, DCLK2, ZNF418, ACTR2, MYCBP2, ARHGAP17, AXIN1, SLC9D1, LDLR, IFNGR2, MAP3K5, TM4SF19, FDXR, GTF2F2, CAPG, RPL23A, RABL2B, WDPCP, PCNT, TNKS, RDH11, BRWD3, CREBBP, SCUBE3, PACSIN2, STRBP, MFN2, RBM5, KLHL20, SMG1, NPLOC4, IGF1R, ACACB, TXN2, GTF2I, ZC3H7A, BCLAF1, DOCK1, BNC2, PARN, C2CD2, ATP13A1, DDX6, BLNK, R3HCC1L, ZDHHC4, USP34, UBQLN1, TTC31, CAMSAP1, SMURF2, PDE5A, PUM1, LRIG2, LTBP4, PCSK5, SLC25A16, FBLN1
Column: Table_2.docx-0-Gene_Symbol
Caption: Many studies have analyzed circRNA expression in lung cancer cell lines (Panda et al., **2**)  Click here for additional data file

Genes (8): TP53, KLF6, MET, NUMB, CD44, NRP2, BCL2L11, FLT1
Column: fgene-10-00390.nxml--Examples_of_genes_with_cancer-related_splice_variants
Caption: were associated with lung cancer progression (Pio and Montuenga, 2009; Syafrizayanti et al., 2018; **Table 1**)  Examples of genes with splice variants associated with lung cancer progression and/or response to therapiesINVOLVED IN PROGRESSION/METASTASISBCL-XCD44CYCLIN D1FGFRKLF6NUMBMETTP53NRP2VEGF-AVEGFR1INVOLVED IN DRUG RESPONSE/RESISTANCEBIM

Genes (58): CCDC134, ARHGAP12, RUNX1, PIK3R3, RUNX2, PDCD11, TNIK, DHTKD1, GAPDH, MCU, MANBA, ZNF124, AFAP1, SH2B2, CREB3L2, YWHAZ, DNAJB6, SFXN1, P4HB, TLCD4, SPIDR, TADA2A, FNDC3B, IARS1, GRB10, RNF13, TAOK3, FADS2, ZFR, EFR3A, SDHB, MAN1A2, ZFHX3, TASOR2, ARHGEF12, XPO1, SUPT5H, TBCD, HCLS1, TTC13, KDM5A, ARF3, SCAP, BANP, GOLGA1, SPARC, HIBADH, RELB, RNF19B, YES1, STX12, PTGES3, PDXK, RARS1, SFMBT2, PRKCI, ACBD6, DDX21
Column: Table_1.docx-0-Gene_Symbol
Caption: half of them, these results are consistent with their wide expression in lung adenocarcinoma. **Supplementary Tables 1**  Click here for additional data file

Paper: PMC6514155
